Paper: PMC10195088
Source: Rummagene, which extracts columns of genes from supplementary tables. Genes are given as human symbols even where the study used another organism, and not in the table's order.

Column: table_s3_elac044.xlsx-Sheet1-Unnamed_6
Caption: in cluster 0, HMHB1 in cluster 2 and LY9 in cluster 5 (Figure 4B, **Table S3**)  Click here for additional data file
Genes (105): ACSM3, APOBEC3B, ARPP21, ASXL1, B2M, BIRC3, BMP3, BTG1, BTG2, CCDC191, CCNI, CD37, CD40, CD55, CD74, CD9, CD99, CDC25B, CEBPD, CFAP73, CKLF, CLEC14A, CNN2, COX7C, CXCR5, CYB561A3, DUSP26, EIF5A, ELL2, FCER2, FCGR2B, FCMR, FCRL1, FCRL5, FCRLA, FHIT, GPR146, GYPC, H1-2, H1-4, H2AC6, H3-3A, H3-3B, HCK, HMHB1, IFRD1, IRF4, LHPP, LST1, LY9, LYN, MS4A1, MS4A6A, MT-ATP6, MT-ND4L, MYO1C, NCF1, NR4A3, NSMCE1, OSER1, P4HA2, PAG1, PCGF5, PECAM1, PIM1, PLD4, PLPP5, PTMA, RALGPS2, REXO2, RGS2, RPL12, RPL26, RPL31, RPL36, RPL38, RPL5, RPL6, RPL7A, RPL8, RPL9, RPLP0, RPS18, RPS7, S1PR1, SARAF, SCHIP1, SERF2, SH3BP5, SLC25A5, SLC2A3, SMIM3, SOCS2, SYNGR1, SYNGR2, TCF4, TCL1A, TKT, TMSB10, TNFAIP3, TSPO, UBA52, UBB, VAMP5, ZNF331

Column: table_s2_elac044.xlsx-Sheet1-Unnamed_6
Caption: in cluster 1, FGFBP2 in cluster 2 and KIR3DL1 in cluster 8 (Figure 3B, **Table S2**)  Click here for additional data file
Genes (171): ACTG1, ADGRG1, AKR1C3, APMAP, ARHGAP15, ARPC2, ASCL2, B2M, C1orf21, CCNL1, CCT7, CD160, CD244, CD300A, CD320, CD3D, CD5, CD52, CD6, CD7, CD74, CD8A, CEMIP2, CLDND1, CLEC2B, CMC1, COL6A2, CORO1A, CST7, CX3CR1, DUSP1, DUSP2, EEF1B2, EFHD2, EOMES, F2R, FCRL6, FGFBP2, FLNA, FOS, FOSB, FTH1, FXYD5, FYN, GHITM, GZMK, GZMM, H1-4, HLA-B, HLA-DPA1, HLA-DPB1, HNRNPK, HNRNPLL, HOPX, IFITM2, IFITM3, IFRD1, IKZF2, IL2RB, IL32, ISG15, ITGAL, ITGB2, JUN, KDM6A, KIR3DL1, KIR3DL2, KLF6, KLRC2, KLRC3, KLRD1, KLRF1, KLRG1, LDHB, LGALS3, LIMD2, LPCAT1, LRRFIP1, LSM7, LSP1, LTBP4, MAP3K1, MT-ND4, MYL12B, NCOR2, NCR3, NDUFA12, NDUFB11, NDUFS2, NFKBIA, NHERF1, NINJ2, NKG7, OSBPL5, P4HB, PATL2, PI16, PLAAT4, PLCH2, POMP, PPP1R15A, PRDX1, PRF1, PRMT2, PROK2, PRR5L, PRSS21, PRSS23, PTGDR, PTPRC, RALGAPA1, RASSF1, RHOC, RPL10, RPL11, RPL12, RPL14, RPL15, RPL19, RPL22, RPL27, RPL30, RPL32, RPL34, RPL35A, RPL36A, RPL37A, RPL39, RPL4, RPL5, RPL6, RPL9, RPLP1, RPLP2, RPS12, RPS13, RPS14, RPS21, RPS23, RPS28, RPS3A, RPS5, RPS6, RPS8, RRM2, RTKN2, S100A4, S100A6, S1PR5, SAMD3, SF3B6, SH3BGRL3, SLC1A7, SLC7A5, SRGN, STMN1, STOM, SYNE1, TBX21, TIMP1, TNFRSF1B, TPP1, TPT1, TTC38, TUFM, UCP2, UQCRH, VDAC3, ZEB2, ZFP36, ZFP36L2

Column: table_s1_elac044.xlsx-Sheet1-Unnamed_6
Caption: differentially expressed genes (DEGs) per cluster are shown in a heat map (Figure 1D, **Table S1**)  Click here for additional data file
Genes (53): ADAM28, ALOX5, ANXA2, APLP2, ARHGAP24, ARID5B, ARPC1B, BACH2, BTG1, CD69, CD74, CD79A, CD99, CDCA7L, CLIC1, COCH, CRIP1, CRIP2, CXCR4, FCER2, FCRL5, FOXP1, GADD45B, GAPDH, GSTK1, H3-3B, HLA-DPA1, HLA-DRB1, HLA-DRB5, JPT1, JUNB, LAPTM5, LYPLAL1, MACROD2, MS4A1, NFKBIA, NIBAN3, PDE4D, PLD4, PLPP5, RNGTT, RPL18A, RPS12, S100A10, S100A11, SNX29, SSPN, STAG3, SUB1, TAGLN2, TENT5A, TUBB6, ZFP36L2
